Paper: PMC12553457 (part 2 of 6)
Gene lists read by software from the paper's tables and supplementary files (Rummagene). Names were converted to human gene symbols, whatever the organism studied; row order is not kept.

Column: 041738-T-s001.xlsx-Table_S9-Table_S9_Macrophages_DEG_Between_Atrial_and_Carotid_Clots
Genes (1441): AAK1, ABCA1, ABCC3, ABCF1, ABCG1, ABI1, ABRACL, ACAA2, ACAP2, ACIN1, ACP1, ACP2, ACP5, ACSL1, ACTG1, ACTN1, ACTR2, ACTR3, ADA2, ADAM8, ADAM9, ADAP2, ADAR, ADGRE2, ADM, ADPGK, AFF4, AGFG1, AHCYL1, AHR, AIF1, AKAP13, AKAP9, AKR1A1, AKR1B1, ALCAM, ALOX5, ALOX5AP, ANAPC11, ANAPC16, ANGPTL4, ANKH, ANKRD11, ANKRD12, ANKRD28, ANP32A, ANP32B, ANXA1, ANXA5, ANXA6, AP1B1, AP1S2, AP2B1, AP2M1, AP3B1, AP3S1, APBB1IP, APEX1, APH1A, APLP2, APOBR, APOC1, APOE, APP, APPL1, ARF1, ARF3, ARGLU1, ARHGAP30, ARHGDIB, ARID1A, ARID1B, ARID4B, ARL6IP1, ARL6IP4, ARL6IP5, ARL8B, ARPC3, ARPC4, ARPC5, ARRB2, ARRDC3, ARRDC4, ASAH1, ASH1L, ATF3, ATF4, ATF6, ATG3, ATL3, ATM, ATOSB, ATOX1, ATP13A3, ATP1B3, ATP2A2, ATP5F1B, ATP5F1C, ATP5F1E, ATP5IF1, ATP5MC1, ATP5MC3, ATP5MF, ATP5MG, ATP5MJ, ATP5MK, ATP5PD, ATP5PF, ATP5PO, ATP6AP1, ATP6V0A1, ATP6V1A, ATP6V1B2, ATP6V1G1, ATRAID, ATRX, ATXN1, AURKAIP1, B3GNT2, BACH1, BANF1, BASP1, BAX, BAZ1A, BAZ1B, BAZ2B, BBLN, BBX, BCAP31, BCAT1, BCLAF1, BEST1, BEX3, BHLHE40, BLOC1S2, BLVRB, BMP2K, BNIP2, BNIP3L, BOD1L1, BOLA3, BPTF, BRD2, BRD4, BRD7, BRI3, BRK1, BROX, BSG, BST2, BTF3, BTG1, BTG2, BUD31, BZW1, C1QA, C1orf122, C1orf162, C1orf56, C3AR1, C5AR1, CALM2, CALM3, CALR, CALU, CANX, CAPG, CAPN2, CAPNS1, CAPRIN1, CAPZB, CAST, CAT, CBL, CBX3, CCAR1, CCDC88A, CCL2, CCL3, CCNI, CCNL1, CCR1, CCT3, CCT5, CCT6A, CCT8, CD109, CD14, CD163, CD164, CD300A, CD302, CD36, CD37, CD4, CD44, CD46, CD47, CD52, CD55, CD59, CD63, CD74, CD81, CD82, CD84, CD86, CD9, CDC37, CDC42, CDC42SE1, CDC50A, CDKN1A, CEBPB, CEBPD, CELF1, CELF2, CEP170, CERT1, CFD, CFL1, CFLAR, CHCHD1, CHCHD10, CHCHD2, CHD4, CHD9, CHMP2A, CHMP4A, CHMP4B, CIAO2B, CIB1, CIRBP, CKAP4, CKLF, CLEC2B, CLEC5A, CLIC1, CLIP1, CLTA, CLTC, CMTM3, CMTM6, CNBP, CNDP2, CNOT1, CNOT7, CNPY3, COLGALT1, COMMD6, COPE, COPS9, CORO1A, COTL1, COX14, COX16, COX17, COX20, COX4I1, COX5B, COX6A1, COX6B1, COX6C, COX7A2, COX7A2L, COX7B, COXFA4, CPEB4, CPM, CPQ, CPVL, CR1, CREBRF, CREG1, CREM, CRIP1, CRTAP, CSDE1, CSF1R, CSF3R, CSNK1A1, CSNK2A1, CST3, CSTA, CSTB, CTBP1, CTBS, CTDNEP1, CTNNA1, CTNNB1, CTSA, CTSB, CTSC, CTSH, CTSL, CTSS, CTSZ, CUTA, CUX1, CWC15, CXCL16, CXCL2, CXCL3, CXCL8, CXCR4, CYB5R3, CYBB, CYFIP1, CYP27A1, CYRIB, CYTH4, DAB2, DARS1, DAZAP2, DBI, DBNL, DCAF7, DCP2, DDX17, DDX21, DDX3Y, DDX46, DDX5, DDX6, DDX60L, DEGS1, DEK, DENND11, DENND5A, DENR, DHX36, DICER1, DMAC1, DMXL2, DNAJA1, DNAJB1, DNAJC10, DNAJC3, DNAJC7, DNASE2, DOCK10, DOCK2, DOCK4, DOCK8, DOK3, DPP7, DPYD, DRAP1, DSC2, DSE, DSTN, DUSP1, DUSP3, DUSP6, DYNC1H1, DYNC1I2, DYNC1LI2, DYNLL1, DYNLRB1, DYNLT1, ECH1, EDF1, EEF1A1, EEF1D, EEF2, EFCAB14, EFHD2, EHBP1L1, EHD4, EID1, EIF1, EIF1AX, EIF3A, EIF3D, EIF3E, EIF3F, EIF3G, EIF3H, EIF3I, EIF3J, EIF3K, EIF3M, EIF4A1, EIF4A2, EIF4B, EIF4E, EIF4E2, EIF4EBP1, EIF4EBP2, EIF4G1, EIF4G2, EIF4G3, EIF4H, EIF5, EIF5A, ELF1, ELK3, ELL2, ELOC, EMB, EMC10, EMILIN2, EML4, EMP1, ENG, ENSA, ENY2, EP300, EPB41L3, EPN1, ERBIN, ERGIC1, ERO1A, ERP29, ERP44, ETF1, ETFB, ETS2, EVI2A, EVI2B, EWSR1, EZR, FABP4, FABP5, FAM120A, FAM133B, FAM162A, FAM32A, FAM50A, FAM91A1, FBP1, FBXL5, FCER1G, FCGR2A, FCGR3A, FCGRT, FERMT3, FGFR1OP2, FIS1, FKBP15, FKBP1A, FKBP2, FKBP8, FLNA, FLNB, FLOT1, FMNL1, FMNL2, FN1, FNBP1, FNDC3A, FNIP2, FOS, FOSB, FOSL2, FOXO3, FOXP1, FPR1, FRG1, FTH1, FTL, FUCA1, FUOM, FUS, FXYD5, FYB1, FYTTD1, G0S2, GAA, GABARAP, GADD45B, GAL3ST4, GANAB, GASK1B, GATAD1, GBA1, GCA, GCC2, GGA1, GGA2, GGNBP2, GLIPR1, GLIPR2, GLMP, GLRX, GM2A, GMFB, GMFG, GNA12, GNAI2, GNAI3, GNAQ, GNAS, GNB2, GNB4, GNG5, GNPDA1, GOLGA4, GOLGB1, GPATCH2L, GPBP1, GPI, GPR65, GPRIN3, GPSM3, GPX4, GRB2, GRK3, GRN, GSTK1, GSTO1, GSTP1, GTF2A2, GTF2H5, GTF2I, GTF3C6, GUK1, H2AJ, H2AZ2, H3-3A, H3-3B, HADHA, HAMP, HAPSTR1, HBB, HCK, HCLS1, HCST, HDGF, HDLBP, HEXA, HEXB, HIF1A, HIGD2A, HIPK2, HK2, HLA-C, HLA-DMA, HLA-DPA1, HLA-DPB1, HLA-DQB1, HLA-DRA, HLA-DRB1, HLA-E, HMGN3, HMOX1, HNRNPA0, HNRNPA1, HNRNPA2B1, HNRNPA3, HNRNPAB, HNRNPC, HNRNPD, HNRNPDL, HNRNPH1, HNRNPH3, HNRNPU, HNRNPUL1, HOOK3, HP1BP3, HPSE, HS3ST1, HSBP1, HSD17B11, HSD17B12, HSD17B4, HSPA1A, HSPA1B, HSPH1, HTRA1, HUWE1, IER2, IER3, IFI16, IFI27L2, IFI30, IFI6, IFITM2, IFNAR2, IFNGR1, IFNGR2, IGF2R, IGSF6, IK, IL1RN, IL6R, ILF3, ILK, IPO7, IQGAP2, IQSEC1, ISCU, ITGA5, ITGAE, ITGAM, ITGAX, ITGB1, ITGB2, ITM2B, ITPR2, ITSN2, IVNS1ABP, JAK1, JMJD1C, JPT1, JUN, JUNB, JUND, KANSL1, KCNAB2, KCTD12, KCTD20, KDELR2, KDM2A, KDM5A, KHDRBS1, KIAA0930, KIDINS220, KLF6, KMT2C, KPNB1, KRTCAP2, LAIR1, LAMP2, LAMTOR1, LAMTOR2, LAMTOR4, LAP3, LAPTM4A, LAPTM5, LARP1, LARP7, LBR, LCOR, LCP2, LDHA, LDHB, LGALS1, LGALS3, LGALS8, LGALS9, LILRA6, LILRB1, LILRB2, LIMS1, LIPA, LITAF, LLPH, LMAN2, LMNA, LMO4, LNPEP, LPCAT1, LRP1, LRP12, LRPAP1, LRRC58, LRRC75A, LRRFIP1, LSM6, LSM8, LST1, LTA4H, LUC7L3, LYPLA1, LYRM2, LYZ, MACF1, MAF, MAFB, MANBA, MAP1LC3B, MAP3K1, MAP3K2, MAP3K8, MAPK6, MARCKS, MARCO, MARF1, MAT2A, MAX, MBD4, MBP, MCEMP1, MCFD2, MCL1, MCUB, MDFIC, MDH1, MDM2, MDM4, ME2, MED13, MED4, MEF2A, MEF2C, MERTK, MFSD1, MGAT1, MGAT4A, MGLL, MGST1, MICOS10, MICOS13, MIDN, MIF, MIS18BP1, MKRN1, MLEC, MLF2, MMP19, MMP24OS, MNDA, MORC3, MORF4L1, MPHOSPH8, MPP1, MRFAP1, MRO, MRPL41, MRPL57, MRPS18C, MRPS21, MS4A4A, MS4A6A, MS4A7, MSL3, MSN, MSR1, MT-ATP8, MT-CO1, MT-ND3, MT-ND5, MT-ND6, MT2A, MTCH1, MTHFD2, MTPN, MTSS1, MXD1, MXI1, MYDGF, MYH9, MYL12A, MYL12B, MYO1F, MYO1G, MYO5A, MYO9B, MZT2B, N4BP2L2, NAA38, NABP1, NACA, NAGK, NAIP, NAMPT, NAP1L1, NAPA, NAV1, NBDY, NCBP3, NCEH1, NCF2, NCKAP1L, NCOA4, NCOR1, NCOR2, NDRG1, NDUFA10, NDUFA13, NDUFA2, NDUFA3, NDUFA6, NDUFB1, NDUFB10, NDUFB2, NDUFB6, NDUFB7, NDUFB8, NDUFB9, NDUFC2, NDUFS2, NDUFS5, NDUFS6, NDUFV2, NEDD8, NEMF, NFE2L2, NFIC, NFKB1, NFKBIA, NIBAN2, NINJ1, NIPBL, NIPSNAP2, NKTR, NMT1, NPL, NPM1, NR1H3, NR3C1, NRBP1, NRDC, NRIP1, NRP1, NSA2, NSD3, NSRP1, NUCB1, NUCKS1, NUDC, NUDT3, NUFIP2, NUP214, NUP62, OAZ1, OAZ2, OCIAD1, OGA, OGFRL1, OLR1, OS9, OSBPL11, OSBPL8, OST4, OTOA, P4HB, PABPC1, PABPC4, PABPN1, PAFAH1B1, PAFAH1B2, PAIP2, PAPOLA, PAPSS1, PAPSS2, PARK7, PARP14, PARVG, PCBP1, PCM1, PCNX4, PCOLCE2, PDAP1, PDCD5, PDCD6IP, PDIA4, PDIA6, PDK4, PEA15, PEBP1, PECAM1, PEPD, PET100, PFDN1, PFDN2, PFKFB3, PFKL, PFN1, PGD, PHACTR1, PHACTR4, PHC2, PHF20L1, PHF3, PHIP, PHKB, PHLDA1, PHPT1, PIAS1, PICALM, PIK3AP1, PIK3R1, PITHD1, PKM, PLA2G7, PLAU, PLAUR, PLCG2, PLD3, PLEC, PLEK, PLEKHA2, PLEKHO1, PLEKHO2, PLIN3, PLSCR1, PLTP, PLXDC2, PLXNC1, PLXND1, PMEPA1, PMP22, PNISR, PNN, PNP, PNRC1, PNRC2, POLE3, POLR1D, POLR2A, POLR2J, POMP, POR, PPCS, PPIA, PPIG, PPP1CA, PPP1CB, PPP1R14B, PPP1R15A, PPP2CA, PPP4C, PPT1, PRDM2, PRDX5, PRDX6, PREX1, PRKAR1A, PRMT2, PRP4K, PRPF38B, PRPF40A, PRPF6, PRPF8, PRR13, PRRC2C, PSAP, PSEN1, PSMA1, PSMA7, PSMB1, PSMB3, PSMB4, PSMB6, PSMB8, PSMC3, PSMD11, PSMD14, PSMD4, PSMD7, PSMD8, PSME1, PTAFR, PTBP1, PTBP3, PTK2B, PTMA, PTMS, PTPN1, PTPN12, PTPN2, PTPN6, PTPRA, PTPRC, PTPRE, PTPRJ, PTTG1IP, PYCARD, QKI, RAB13, RAB1A, RAB2A, RAB31, RAB5C, RAB5IF, RAB8B, RAC1, RACK1, RAD21, RALA, RALBP1, RANBP2, RAP1A, RAP1B, RAP2B, RAPGEF1, RASGEF1B, RB1, RB1CC1, RBBP4, RBBP6, RBM23, RBM25, RBM26, RBM3, RBM39, RBM5, RBPJ, RDX, REEP5, REL, RESF1, REST, REV3L, RGCC, RGS1, RGS2, RHEB, RHOA, RHOB, RHOQ, RIN3, RMDN3, RNASE1, RNASE6, RNASEH2B, RNASET2, RNF145, RNF149, RNF181, RNF213, RNF7, RNH1, RNPS1, ROCK1, RPL10A, RPL11, RPL12, RPL13, RPL13A, RPL14, RPL15, RPL17, RPL18, RPL18A, RPL19, RPL22L1, RPL23, RPL23A, RPL24, RPL27, RPL27A, RPL29, RPL3, RPL31, RPL35, RPL35A, RPL36A, RPL36AL, RPL38, RPL39, RPL4, RPL7, RPL7A, RPL7L1, RPL8, RPLP0, RPN1, RPN2, RPS10, RPS11, RPS14, RPS16, RPS17, RPS18, RPS19, RPS2, RPS20, RPS25, RPS26, RPS27L, RPS3, RPS3A, RPS4X, RPS4Y1, RPS5, RPS7, RPS9, RPSA, RRAGC, RSF1, RSL1D1, RSL24D1, RSRP1, RTF1, RTF2, RTN3, RTN4, RTRAF, S100A10, S100A6, S100A8, S100A9, SAP18, SAR1A, SARAF, SCAF11, SCAMP2, SCAND1, SCARB2, SCD, SCP2, SCPEP1, SDC2, SDC3, SDCCAG8, SDF4, SDHC, SDHD, SDS, SEC14L1, SEC24D, SEC61A1, SEC61B, SEC61G, SEC62, SELENOF, SELENOH, SELENOW, SEM1, SEMA3C, SERF2, SERINC3, SERP1, SERPINA1, SERPINB1, SERPINB6, SERPINE1, SET, SETX, SF1, SF3B1, SF3B2, SF3B5, SF3B6, SFPQ, SFT2D2, SFXN3, SGK3, SGPL1, SH3BGRL, SH3BGRL3, SH3GLB1, SH3KBP1, SHTN1, SIGLEC7, SIRPA, SIVA1, SKIL, SKP1, SLA, SLC11A1, SLC16A10, SLC17A5, SLC25A19, SLC25A24, SLC25A3, SLC25A37, SLC25A5, SLC25A6, SLC2A3, SLC2A5, SLC35F6, SLC37A2, SLC43A2, SLC43A3, SLC6A6, SLC8A1, SLCO2B1, SLFN5, SLIRP, SMAD2, SMAP1, SMARCA5, SMCHD1, SMCO4, SMG1, SMIM30, SMPDL3A, SMS, SND1, SNRNP70, SNRPD2, SNRPD3, SNRPF, SNU13, SNX1, SNX2, SNX27, SNX3, SNX5, SNX6, SOAT1, SOCS3, SOD1, SOD2, SON, SORL1, SP100, SP3, SPAG9, SPEN, SPI1, SPP1, SPTY2D1, SQOR, SQSTM1, SREK1, SREK1IP1, SRGN, SRRM2, SRSF1, SRSF10, SRSF11, SRSF4, SRSF5, SRSF7, SSB, SSBP1, SSR1, SSR2, SSR4, SSU72, ST13, ST14, ST8SIA4, STAB1, STAG2, STARD7, STAT3, STAT6, STK24, STMP1, STOM, STX4, STX6, STX7, STXBP2, SULF2, SUPT16H, SUPT4H1, SUPT5H, SURF4, SUZ12, SWAP70, SYAP1, SYF2, SYK, SYNCRIP, SYNGR2, SZRD1, TAB2, TACC1, TAF10, TAF1D, TAGLN2, TALDO1, TAOK3, TAPBP, TARDBP, TAX1BP1, TBC1D9B, TBCA, TCEA1, TCEAL4, TCEAL9, TCF25, TCF4, TCIRG1, TET2, TFPI, TFRC, TGFB1, TGFBI, TGFBR1, TGFBR2, TGOLN2, THBD, THEMIS2, THOC2, THRAP3, TIMM10, TIMM13, TIMP1, TIMP2, TKT, TLE3, TLE5, TLN1, TLNRD1, TLR4, TM9SF2, TMBIM1, TMBIM4, TMBIM6, TMED10, TMED2, TMED9, TMEM123, TMEM127, TMEM147, TMEM160, TMEM176A, TMEM176B, TMEM219, TMEM259, TMEM50A, TMEM51, TMEM59, TMF1, TMOD3, TMSB10, TMSB4X, TNFAIP2, TNFRSF14, TNFRSF1B, TNFSF13B, TNRC6B, TNS1, TNS3, TOMM20, TOMM5, TOMM7, TPD52L2, TPI1, TPM4, TPR, TPT1, TRA2A, TRAM1, TRAPPC1, TRAPPC2L, TREM2, TRIB1, TRIM38, TRIM44, TRIM56, TRIP11, TRIP12, TRIR, TRMT112, TRPS1, TSPAN4, TSPO, TTC1, TUBA1A, TUFM, TUT7, TXN, TXNIP, TXNL4A, TYROBP, U2SURP, UBA52, UBA6, UBAC1, UBB, UBC, UBE2B, UBE2D1, UBE2D3, UBE2G2, UBE2I, UBE2J1, UBE2L3, UBE2R2, UBE3A, UBL5, UBR4, UBXN4, UCP2, UFC1, UHMK1, UPF2, UPP1, UQCC2, UQCRC2, UQCRFS1, USF2, USP15, USP16, USP8, USP9X, VAMP2, VAMP3, VAMP8, VAPA, VAT1, VDAC1, VEGFA, VEGFB, VIM, VKORC1, VMA21, VMP1, VOPP1, VPS13C, VPS28, VPS4B, VSIG4, WAS, WASF2, WASHC4, WBP11, WBP2, WDR26, WDR82, WIPF1, WNK1, WSB1, WSB2, XRCC5, XRCC6, XRN2, YBX3, YIPF4, YME1L1, YTHDC1, YTHDF3, YWHAB, YWHAG, YWHAH, YWHAQ, YWHAZ, ZBTB7A, ZC3H13, ZC3H15, ZC3HAV1, ZCCHC10, ZCRB1, ZEB2, ZFHX3, ZFP36, ZFP36L1, ZFP36L2, ZFR, ZKSCAN1, ZMAT2, ZMIZ1, ZNF106, ZNF207, ZNF217, ZNF292, ZNF385A, ZNF706, ZNHIT1, ZRANB2, ZSWIM6, ZYX

Column: 041738-T-s001.xlsx-Table_S10-Table_S10_Monocytes_DEG_Between_Atrial_and_Carotid_Clots
Genes (475): ABCA1, ACAP2, ACTB, ACTG1, ACTR3, ADAM8, ADAM9, ADGRE2, AFF4, AIF1, AKAP13, ALOX5, ALOX5AP, ANAPC16, ANGPTL4, ANKRD11, ANKRD12, ANPEP, ANXA1, ANXA2, ANXA5, AP1S2, AQP9, ARF6, ARHGAP26, ARHGDIA, ARID1B, ARPC1B, ARPC2, ARPC5, ASH1L, ATF3, ATF4, ATP5MG, ATP5MJ, ATP5MK, ATP5PF, ATP6AP2, ATP6V0B, ATP6V0D1, ATP6V1F, BACH1, BASP1, BCAP31, BCAT1, BCL2A1, BCLAF1, BHLHE40, BLOC1S1, BNIP3, BNIP3L, BRI3, BTF3, BTG1, BZW1, C5AR1, CALM1, CALR, CAPG, CAPNS1, CAPZB, CAST, CBX3, CCDC88A, CCNL1, CCR1, CD14, CD163, CD300E, CD36, CD37, CD44, CD52, CD55, CD58, CD63, CD74, CD86, CD93, CDC42, CDC42SE1, CDKN1A, CEBPB, CEP170, CFL1, CFLAR, CHD1, CHMP1B, CLK1, CNBP, CNIH1, CORO1C, COX4I1, COX5B, COX6B1, COXFA4L3, CPEB4, CREM, CRIP1, CSF3R, CST3, CSTA, CSTB, CTNNB1, CTSD, CTSL, CTSS, CXCR4, DBI, DCP2, DDIT4, DDX17, DDX18, DDX24, DDX3X, DEK, DNAJA1, DNAJB1, DNAJC7, DNAJC8, DOCK8, DPYD, DUSP1, DUSP6, DYNC1H1, EEF1B2, EFHD2, EIF1, EIF1AX, EIF2S2, EIF4A1, EIF4A2, ELF1, EPB41L3, EREG, ERGIC1, ERO1A, ETS2, EVI2A, FABP5, FAM107B, FAM133B, FAM162A, FCER1G, FCGR2A, FCGR3A, FKBP1A, FLNA, FN1, FOS, FOSL2, FOXP1, FPR1, FPR3, FTL, FUS, FYB1, GABARAP, GADD45B, GLIPR1, GLIPR2, GNA13, GNAI2, GNG5, GNS, GPBP1, GPCPD1, GPI, GPRIN3, GPSM3, GRB2, GRN, H3-3A, HAVCR2, HBB, HBEGF, HCST, HIF1A, HK2, HLA-A, HLA-C, HLA-DRA, HLA-DRB1, HMGA1, HMGB1, HMGN1, HMOX1, HNRNPC, HNRNPH1, HNRNPM, HNRNPU, HOOK3, HSBP1, HSD17B11, HSP90AA1, HSP90AB1, HSPA1A, HSPA1B, HSPA6, HSPB1, HSPE1, HSPH1, IER2, IER5, IFI30, IFNGR2, IL1RN, IL6R, IRAK1, ITGAX, ITGB1, ITGB2, ITM2B, ITPRIPL2, IVNS1ABP, JARID2, JMJD1C, JUN, JUND, KDM6B, KLF10, KMT2C, KYNU, LAIR1, LBR, LCP2, LDHA, LGALS3, LILRB2, LIMS1, LITAF, LRP1, LRRFIP1, LTA4H, LUC7L3, LYZ, MAFB, MAP3K2, MAP3K20, MAP3K8, MARCKS, MARCKSL1, MBNL1, MCEMP1, MCUB, ME2, MECP2, MEF2A, MEF2C, METRNL, MGAT1, MNDA, MPEG1, MPP1, MT-ATP8, MT-CO2, MT-CYB, MT-ND1, MT-ND2, MT-ND3, MT-ND4L, MT-ND5, MT-ND6, MT2A, MTDH, MXD1, MXI1, MYL6, N4BP2L2, NABP1, NACA, NAMPT, NAP1L1, NCF1, NCF2, NDRG1, NDUFA13, NDUFA2, NDUFB9, NDUFS5, NFE2L2, NOP10, NR3C1, NR4A1, NSRP1, NUCLEOLIN, NUFIP2, OSBPL8, OST4, P4HA1, P4HB, PAK2, PCBP1, PDCD6IP, PDIA3, PDIA6, PFDN5, PFN1, PHACTR1, PHF20L1, PHLDA1, PIK3AP1, PIK3CB, PLAUR, PLCG2, PLEC, PLEK, PLIN2, PLSCR1, PLXDC2, PMEPA1, PNISR, PNRC1, POMP, POR, PPBP, PPDPF, PPIF, PPIG, PPP1CB, PPP1R15A, PPP1R18, PPT1, PRDX1, PREX1, PRNP, PRP4K, PRPF38B, PRRC2C, PSMA1, PTBP3, PTMA, PTP4A1, PTPRC, PTPRE, PTTG1IP, QSOX1, RAB10, RAB31, RAB8B, RAC1, RAD21, RAN, RAPGEF1, RBM25, RBM47, RBPJ, REL, RGS2, RNASE1, RNASE6, RNASEK, RNASET2, RNF7, RNMT, RPL10, RPL13A, RPL14, RPL17, RPL21, RPL27A, RPL29, RPL36A, RPL36AL, RPL38, RPL7, RPL9, RPLP0, RPS12, RPS13, RPS17, RPS18, RPS20, RPS23, RPS27A, RPS3A, RPS4X, RPS5, RSRC2, RTN3, RYBP, S100A11, S100A12, S100A4, S100A8, S100A9, SARAF, SCAF11, SDC2, SDCBP, SEC61B, SEC62, SELENOK, SERP1, SERPINA1, SERPINB9, SF3B1, SGK1, SH3KBP1, SKAP2, SKP1, SLC16A10, SLC25A3, SLC25A37, SLC25A5, SLC2A3, SLC38A2, SLC8A1, SMAD7, SMG1, SMS, SNRPD2, SOCS3, SOD2, SON, SORL1, SP100, SPAG9, SPEN, SPP1, SQSTM1, SRGN, SRP14, SRRM1, SRRM2, SRSF11, SRSF9, SSR2, STK17B, STMP1, SULF2, SYF2, TALDO1, TAOK3, TAX1BP1, TCF25, TET2, TGFBI, TGM2, TIMP1, TKT, TLN1, TLR2, TMOD3, TMSB10, TNS1, TRA2B, TREM1, TSC22D3, TSPO, TUT4, TUT7, TXN, TXNIP, UBB, UBC, UPF2, USP15, USP8, VAMP8, VASP, VEGFA, VIM, WAC, WDR1, WNK1, YBX3, YWHAE, YWHAH, YY1, ZFP36, ZNF207, ZNF292, ZNF706, ZYX

Column: 041738-T-s001.xlsx-Table_S11-Table_S11_Neutrophils_DEG_Between_Atrial_and_Carotid_Clots
Genes (303): ABHD5, ACSL1, ACTB, ACTG1, ACTR2, ADGRG3, AIF1, ALOX5AP, AQP9, ARPC1B, ARPC2, ARPC3, ARPC5, ARRDC3, ASAH1, ATP5F1E, ATP6V0B, ATP6V0C, ATP6V0E1, ATP6V1G1, BASP1, BCL2A1, BHLHE40, BNIP3L, BOD1L1, BRI3, BTG1, BTG2, C5AR1, CALM2, CAP1, CASP4, CCNL1, CD46, CD53, CD55, CEBPB, CEBPD, CELF2, CFL1, CFLAR, CLEC2B, CLIC1, CMTM2, COXFA4L3, CREBRF, CSF2RB, CSF3R, CTSD, CTSS, CXCL8, CXCR1, CXCR2, CXCR4, CYBA, CYP4F3, CYRIB, CYSTM1, DDIT4, DDX5, DENND3, DOCK5, DUSP1, EEF1A1, EFHD2, EGR1, ENO1, ERO1A, EVI2A, EVI2B, FAM133B, FAU, FCER1G, FCGR2A, FCGR3B, FLOT1, FMNL1, FNIP1, FOS, FOSL2, FPR1, FPR2, FTL, FYB1, G0S2, GABARAP, GABARAPL1, GABARAPL2, GAPDH, GCA, GK, GMFG, GNAI2, GNG5, GPCPD1, GPSM3, GRB2, H3-3A, HBA1, HBA2, HBB, HCLS1, HLA-A, HLA-B, HLA-C, HLA-E, HNRNPU, HSP90AA1, ICAM3, IDS, IER2, IFI30, IFITM2, IFITM3, IFRD1, IL1R2, IL1RAP, IL6R, IQGAP1, IRF1, ISG20, ITGAX, IVNS1ABP, JAK1, JMJD1C, JUNB, JUND, KATNBL1, KDM6B, KLF2, KLF6, KMT2E, LAMTOR4, LBR, LCP2, LDHA, LILRB3, LITAF, LRP10, LRRFIP1, LRRK2, LSP1, LST1, LYN, LYST, LYZ, MAP1LC3B, MAP3K2, MARCKS, MBOAT7, MCL1, MIDN, MIF, MME, MNDA, MSN, MT-ATP6, MT-ATP8, MT-CO1, MT-CO2, MT-CO3, MT-CYB, MT-ND1, MT-ND2, MT-ND3, MT-ND4, MT-ND4L, MT-ND5, MX2, MXD1, MYH9, MYL12A, MYO1F, NABP1, NAMPT, NCF1, NCF2, NFE2L2, NR3C1, NUMB, OAZ1, OSBPL8, OSM, OST4, P4HA1, PABPC1, PAK2, PCBP1, PDE4B, PECAM1, PFN1, PGK1, PHACTR1, PHF20L1, PICALM, PLAUR, PLCG2, PLEK, PLXNC1, PNRC1, PPBP, PPIF, PPP1CB, PPP1R18, PREX1, PRKAR1A, PRRC2C, PSAP, PTEN, PTGS2, PTMA, PTP4A2, PTPRC, PTPRE, QKI, R3HDM4, RAB11FIP1, RAC1, RASSF5, RBPJ, RESF1, RGS2, RHOG, RIPOR2, RNASEK, RNASET2, RNF13, RNF149, RPL10, RPL21, RPL30, RPL37, RPL41, RPLP1, RPS11, RPS27, RPS27A, RPS28, RPS9, RTN3, S100A11, S100A12, S100A4, S100A6, S100A8, S100A9, S100P, SARAF, SEC14L1, SEC62, SELL, SERF2, SERINC3, SERP1, SERPINB1, SKAP2, SKIL, SLA, SLC11A1, SLC2A3, SMAP2, SNX10, SORL1, SPAG9, SPI1, SQSTM1, SRGN, STAT3, STK17A, STK4, SYAP1, TAGLN2, TALDO1, TIMP1, TLE3, TLN1, TMA7, TMBIM6, TMEM154, TMSB4X, TNFAIP2, TNFRSF1A, TPI1, TPM3, TPT1, TREM1, TRIB1, TSC22D3, TUBA1A, TXNIP, TYROBP, UBE2B, VEGFA, VIM, VMP1, VNN2, WIPF1, YPEL3, YPEL5, ZFP36, ZFP36L1, ZFP36L2, ZNF292

Column: 041738-T-s001.xlsx-Table_S12-Table_S12_NK_cells_DEG_Between_Atrial_and_Carotid_Clots
Genes (1019): ABCB1, ABCF1, ABHD17A, ABI1, ABLIM1, ACAP1, ACAP2, ACTB, ACTG1, ACTN4, ACTR2, ACTR3, ADAR, ADGRG1, ADSS2, AGO2, AGPAT4, AGTPBP1, AHNAK, AKAP13, AKNA, AKT3, AMD1, ANKRD11, ANKRD12, ANKRD44, ANP32B, ANXA1, AOAH, AP2B1, APBB1IP, APOBEC3C, APOBEC3G, APOL6, APRT, ARAP2, ARB2A, ARF1, ARF6, ARGLU1, ARHGAP15, ARHGAP26, ARHGAP9, ARHGDIB, ARHGEF3, ARID1B, ARID2, ARID4B, ARID5B, ARIH1, ARIH2, ARL4C, ARL6IP1, ARL6IP4, ARL6IP5, ARLN, ARPC1B, ARPC2, ARPC3, ARPC5, ARPC5L, ARRDC3, ASH1L, ATF7IP, ATG12, ATM, ATP1B3, ATP2B4, ATP5F1D, ATP5F1E, ATP5IF1, ATP5MC2, ATP5MC3, ATP5ME, ATP5MF, ATP5MG, ATP5MJ, ATP5MK, ATP5PF, ATP6V0E1, ATP6V1G1, ATP8A1, ATRX, ATXN1, AUTS2, B2M, B4GALT1, BBLN, BBX, BCAS3, BCL11B, BCL9L, BCLAF1, BIN2, BIRC6, BNIP3L, BOD1L1, BPTF, BRD10, BRD2, BRD4, BRK1, BRWD1, BST2, BTF3, BTG1, BTG2, BTN3A2, BZW1, C11orf58, C12orf57, C12orf75, C19orf53, C1orf21, C1orf56, C9orf78, CACYBP, CALM1, CALM2, CALR, CAP1, CAPZA1, CAPZB, CARD11, CARD16, CASP4, CBLB, CBX3, CCDC85B, CCDC88C, CCL3, CCL4, CCL4L2, CCL5, CCM2, CCND2, CCND3, CCNH, CCNI, CCNL1, CCPG1, CCSER2, CD164, CD2, CD247, CD37, CD38, CD44, CD46, CD48, CD52, CD53, CD58, CD63, CD69, CD7, CD74, CD81, CD96, CD99, CDC42, CDC42SE1, CDC42SE2, CDK13, CDK17, CDV3, CEBPB, CELF2, CEP350, CEP78, CFL1, CHCHD2, CHD1, CHD9, CHMP1B, CHMP4A, CHST11, CHST12, CIB1, CIRBP, CKLF, CLASP1, CLEC2B, CLIC1, CLIC3, CLK1, CMC1, CMIP, CNBP, COMMD6, COPB1, COPS9, CORO1A, COX17, COX4I1, COX5B, COX6A1, COX6B1, COX6C, COX7A2, COX7B, COX7C, COX8A, COXFA4, CREBBP, CREBZF, CREM, CRIP1, CSDE1, CST7, CSTB, CTSC, CTSD, CTSS, CTSW, CUL3, CXCR4, CYBA, CYCS, CYFIP2, CYRIB, CYTH1, CYTIP, DAZAP2, DBI, DDIT4, DDX18, DDX24, DDX39B, DDX3X, DDX46, DDX5, DDX6, DEK, DGKD, DHRS7, DHX36, DIAPH1, DNAJA1, DNAJB1, DNAJB6, DNAJC1, DNAJC8, DOCK10, DOCK2, DOCK8, DOK2, DPYD, DRAP1, DSTN, DUSP1, DUSP2, DYNC1H1, DYNLL1, DYRK1A, EDF1, EEF1A1, EEF1B2, EEF1D, EEF2, EFHD2, EID1, EIF1, EIF1AX, EIF1B, EIF2S2, EIF3E, EIF3F, EIF3G, EIF3H, EIF3J, EIF3K, EIF4A1, EIF4A2, EIF4G2, EIF4G3, EIF5, EIF5B, ELF2, ELOB, EMB, EMP3, ENO1, ENSA, ENY2, EOMES, EPB41, EPC1, EPS15, ERBIN, ERH, ERN1, ERP29, ETS1, EVI2A, EVI2B, EXOC4, EZR, F2R, FAM133B, FAM177A1, FAU, FBXO11, FCGR3A, FGD3, FGFBP2, FLNA, FMNL1, FOS, FOSL2, FOXN3, FOXP1, FRG1, FRYL, FTH1, FTL, FUS, FXR1, FXYD5, FYB1, FYN, G3BP2, GABARAP, GABARAPL1, GABARAPL2, GADD45B, GALNT11, GAPDH, GATAD2A, GBP2, GBP5, GCC2, GCHFR, GIMAP4, GIMAP7, GK5, GLCCI1, GLG1, GLIPR1, GLUL, GMFG, GNAI2, GNAS, GNB1, GNG2, GNG5, GNLY, GNPTAB, GOLGA4, GPATCH8, GPBP1, GPCPD1, GPR65, GPX4, GRB2, GRK2, GSTP1, GUK1, GZMA, GZMB, GZMH, GZMM, H2AZ1, H2AZ2, H3-3A, H3-3B, H4C3, HAVCR2, HBA1, HBA2, HBB, HCLS1, HCST, HELZ, HERC1, HERC4, HIF1A, HINT1, HIPK2, HLA-A, HLA-B, HLA-C, HLA-DPB1, HLA-E, HLA-F, HMGB1, HMGB2, HMGN1, HMGN2, HMGN3, HNRNPA1, HNRNPA2B1, HNRNPA3, HNRNPD, HNRNPDL, HNRNPF, HNRNPH1, HNRNPK, HNRNPR, HNRNPU, HNRNPUL1, HOPX, HP1BP3, HSP90AA1, HSP90AB1, HSP90B1, HSPA1A, HSPA1B, HSPA5, HSPA8, HSPD1, HSPE1, ID2, IDS, IER2, IFI16, IFITM1, IFITM2, IGF2R, IK, IKZF1, IKZF3, IL2RB, IL2RG, IL32, INPP5D, IQGAP2, IRF1, IRF3, ISCU, ISG20, ITCH, ITGAL, ITGB1, ITGB2, ITM2B, ITPR2, ITSN2, IVNS1ABP, JAK1, JARID2, JAZF1, JMJD1C, JOSD1, JTB, JUN, JUND, KANSL1, KAT6A, KAT6B, KDM2A, KDM7A, KIF2A, KLF12, KLF13, KLF2, KLF6, KLHL24, KLRB1, KLRC2, KLRD1, KLRF1, KLRK1, KMT2C, KPNB1, KRAS, KRTCAP2, KTN1, LAPTM5, LCP1, LCP2, LDHA, LGALS1, LITAF, LNPEP, LPCAT1, LPIN2, LPP, LRBA, LSM14A, LSM7, LSM8, LSP1, LY6E, LYN, LYST, MACF1, MAF, MAP1LC3B, MAP3K2, MAPK1, MBD5, MBNL1, MCL1, MCTP2, MED13L, METRNL, MGAT4A, MIDN, MIF, MLLT3, MOB1A, MORF4L1, MRPL20, MRPS6, MSI2, MSN, MT-ATP6, MT-ATP8, MT-CO1, MT-CO2, MT-CO3, MT-CYB, MT-ND1, MT-ND2, MT-ND3, MT-ND4, MT-ND4L, MT-ND5, MT-ND6, MT2A, MTPN, MXD4, MYCBP2, MYH9, MYL12A, MYL12B, MYL6, MYO1F, MYO9B, MZT2B, N4BP1, N4BP2L2, NACA, NAP1L1, NAP1L4, NCOA1, NCOA2, NCOR1, NCR1, NDUFA1, NDUFA11, NDUFA13, NDUFA3, NDUFB1, NDUFB11, NDUFB2, NDUFB4, NDUFC2, NDUFS5, NEDD8, NFAT5, NFATC2, NFATC3, NFE2L2, NFKBIA, NIPBL, NKG7, NKTR, NOP10, NOP53, NPM1, NR3C1, NR4A2, NRDC, NSA2, NUCKS1, NUCLEOLIN, OAZ1, OGT, ORMDL1, OSBPL8, OST4, OSTF1, OTULIN, P2RY8, PA2G4, PABPC1, PACS1, PAIP2, PAN3, PARK7, PARP14, PARP8, PAXX, PCBP1, PCED1B, PCM1, PCMTD1, PCNX1, PCSK7, PDCD4, PDE3B, PDE4B, PDE4D, PDIA3, PET100, PF4, PFDN5, PFN1, PGK1, PHF20L1, PHIP, PIAS1, PICALM, PIP4K2A, PITPNC1, PLAAT4, PLCG2, PLEKHA2, PNISR, PNN, PNRC1, PNRC2, POLR2L, POMP, PPBP, PPDPF, PPIA, PPIB, PPIG, PPP1CB, PPP1R10, PPP1R12A, PPP1R16B, PPP1R2, PPP3CA, PRDM1, PRDM2, PRDX5, PRDX6, PRELID1, PREX1, PRF1, PRKAR1A, PRKCB, PRKCH, PRMT2, PRP4K, PRPF38B, PRR13, PRRC2B, PRRC2C, PSAP, PSMA2, PSMA4, PSMA7, PSMB1, PSMB8, PSMB9, PSME1, PSME2, PTBP3, PTGER4, PTGES3, PTK2B, PTMA, PTP4A2, PTPN12, PTPN22, PTPN4, PTPN7, PTPRA, PTPRC, PTPRE, PTPRJ, PYHIN1, QKI, R3HDM2, RAB11FIP1, RAB2A, RAB8B, RABAC1, RABGAP1L, RAC2, RACK1, RALGAPA1, RAN, RAP1A, RAPGEF1, RASA2, RASA3, RASGRP1, RASSF3, RASSF5, RB1CC1, RBBP4, RBL2, RBM25, RBM3, RBM33, RBM39, RBM8A, RBMS1, RBMX, RBX1, RC3H1, RCSD1, REEP5, RESF1, RFC1, RFTN1, RGS2, RHOA, RICTOR, RIOK3, RIPOR2, RNASEK, RNF125, RNF149, RNF19A, RNMT, RNPS1, ROCK1, RORA, RPL10, RPL10A, RPL11, RPL12, RPL13, RPL14, RPL15, RPL17, RPL18, RPL18A, RPL19, RPL21, RPL22, RPL23, RPL23A, RPL24, RPL26, RPL27, RPL27A, RPL28, RPL29, RPL3, RPL30, RPL31, RPL32, RPL34, RPL35, RPL35A, RPL36, RPL36A, RPL36AL, RPL37, RPL37A, RPL38, RPL39, RPL4, RPL41, RPL5, RPL6, RPL7, RPL7A, RPL8, RPL9, RPLP0, RPLP1, RPLP2, RPS10, RPS11, RPS12, RPS13, RPS14, RPS15, RPS15A, RPS16, RPS17, RPS18, RPS19, RPS2, RPS20, RPS21, RPS23, RPS24, RPS25, RPS26, RPS27, RPS27A, RPS27L, RPS28, RPS29, RPS3, RPS3A, RPS4X, RPS5, RPS6, RPS6KA3, RPS7, RPS8, RPS9, RPSA, RRBP1, RSF1, RSL24D1, RSRC2, RSRP1, RTF1, RWDD1, S100A10, S100A11, S100A4, S100A6, S100A8, S100A9, SAMD3, SAMD9, SAMSN1, SAP18, SARAF, SAT1, SCAF11, SEC61B, SEC61G, SEC62, SELENOH, SELENOK, SELENOW, SELPLG, SEM1, SEPTIN6, SEPTIN7, SEPTIN9, SERBP1, SERF2, SERINC1, SERP1, SERPINB1, SET, SETD2, SETX, SF1, SF3B1, SFPQ, SH2D2A, SH3BGRL, SH3BGRL3, SH3GLB1, SH3KBP1, SIK3, SKAP1, SKP1, SLA, SLA2, SLC25A3, SLC25A37, SLC25A5, SLC25A6, SLC2A3, SLC38A2, SLFN12L, SLFN13, SLTM, SMAD7, SMAP2, SMARCA2, SMCHD1, SNRK, SNRPB, SNRPB2, SNRPD2, SNRPG, SNX6, SOD1, SON, SORL1, SOS1, SOS2, SP100, SP110, SPCS1, SPCS2, SPCS3, SPN, SRGN, SRP14, SRP19, SRPK2, SRRM1, SRRM2, SRSF10, SRSF2, SRSF3, SRSF5, SRSF7, SRSF9, SSBP1, SSH2, SSR2, SSR4, ST3GAL5, STAT3, STAT4, STIM2, STK10, STK17A, STK17B, STK38, STK4, SUB1, SUMO2, SYAP1, SYF2, SYNE1, SYNRG, SYTL3, TAF15, TAF1D, TAF7, TAGLN2, TAOK3, TBC1D22A, TBC1D5, TBCA, TBL1XR1, TCEA1, TCF25, TERF1, TERF2IP, TGFB1, TGFBR2, TGFBR3, TIMP1, TLE4, TLN1, TM9SF3, TMA7, TMBIM4, TMBIM6, TMCO1, TMEM258, TMEM50A, TMEM59, TMEM71, TMF1, TMSB10, TMSB4X, TNFAIP3, TNFRSF1B, TNIK, TNRC6B, TNRC6C, TOMM20, TOMM7, TPI1, TPM3, TPM4, TPT1, TRA2A, TRA2B, TRAF3IP3, TRIM22, TRIM38, TRIR, TRMT112, TSC22D3, TTC14, TUBA4A, TUT4, TUT7, TXK, TYROBP, U2SURP, UBA52, UBB, UBC, UBE2B, UBE2D2, UBE2D3, UBE2V1, UBL5, UBR2, UBXN1, UBXN4, UPP1, UQCR10, UQCR11, UQCRB, UQCRH, UQCRQ, USP15, USP3, USP34, USP47, UTRN, UXT, VAMP8, VAPA, VAV3, VDAC1, VIM, VMP1, VPS13B, VPS28, WAC, WASF2, WDR83OS, WIPF1, WNK1, WSB1, XRN1, YBX1, YPEL5, YWHAB, YWHAQ, YWHAZ, ZBTB20, ZBTB38, ZC3HAV1, ZEB2, ZFAND3, ZFP36, ZFP36L1, ZNF148, ZNF207, ZNF292, ZNF638
